Paper: PMC6817872
Source: Rummagene, which extracts columns of genes from supplementary tables. Genes are given as human symbols even where the study used another organism, and not in the table's order.

Column: 41598_2019_51673_MOESM5_ESM.xlsx-Inflammation-Supplementary_Table_S4_Protein_correlations_in_plasma_versus_serum_in_lean_and_obese_individuals
Caption: significant correlations were seen when dividing the cohort into obese and lean (Supplementary Table **S4**)  Supplementary Table S4
Genes (42): ADA CCL11 CCL13 CCL19 CCL2 CCL20 CCL23 CCL25 CCL28 CCL4 CCL8 CD244 CD274 CD40 CD5 CD6 CDCP1 CSF1 CST5 CXCL10 CXCL11 CXCL9 DNER FGF19 HGF IL10 IL10RB IL12B IL18 KITLG LIFR LTA MMP10 NGF OSM S100A12 TNFRSF11B TNFRSF9 TNFSF10 TNFSF11 TNFSF12 TNFSF14

Column: 41598_2019_51673_MOESM5_ESM.xlsx-Cardiometabolic-Supplementary_Table_S4_Protein_correlations_in_plasma_versus_serum_in_lean_and_obese_individuals
Caption: significant correlations were seen when dividing the cohort into obese and lean (Supplementary Table **S4**)  Supplementary Table S4
Genes (56): ANG ANGPTL3 AOC3 APOM C1QTNF1 C2 CCL18 CD59 CDH1 CFHR5 CHL1 COMP CR2 CRTAC1 CST3 DPP4 F7 FCGR2A FCGR3B FCN2 FETUB GAS6 GP1BA ICAM1 ICAM3 IGFBP3 IGFBP6 IL7R LILRB1 LILRB2 LILRB5 LYVE1 MBL2 NCAM1 NID1 NRP1 OSMR PCOLCE PRCP PROC PRSS2 QPCT REG1A SAA4 SELL SERPINA5 SERPINA7 SPARCL1 ST6GAL1 TCN2 TGFBI THBS4 TIE1 TIMD4 TNC VCAM1

Column: 41598_2019_51673_MOESM5_ESM.xlsx-Cardiovascular_II-Supplementary_Table_S4_Protein_correlations_in_plasma_versus_serum_in_lean_and_obese_individuals
Caption: significant correlations were seen when dividing the cohort into obese and lean (Supplementary Table **S4**)  Supplementary Table S4
Genes (45): ACE2 ADM AGRP AMBP CCL17 CCL3 CD4 CD84 CTRC CTSL DCN FABP2 HAO1 HAVCR1 HMOX1 IL16 IL18 IL1RN IL27 IL36R IL6 KITLG LEP LPL MARCO MERTK MMP12 MMP7 PDCD1LG2 PRELP PRSS8 REN SERPINA12 SOD2 SORT1 SPON2 TEK TF THBS2 TNFRSF10B TNFRSF11A TNFRSF13B VEGFD VSIG2 XCL1

Column: 41598_2019_51673_MOESM5_ESM.xlsx-Cardiovascular_III-Supplementary_Table_S4_Protein_correlations_in_plasma_versus_serum_in_lean_and_obese_individuals
Caption: significant correlations were seen when dividing the cohort into obese and lean (Supplementary Table **S4**)  Supplementary Table S4
Genes (39): CCL15 CCL16 CCL22 CCL24 CD163 CD93 CHI3L1 CHIT1 COL1A1 CPA1 CPB1 CTSD CTSZ DLK1 FABP4 GDF15 ICAM2 IGFBP1 IL17RA IL1R2 IL6R MB MEPE MMP3 MPO PI3 PON3 RARRES2 RETN SCGB3A2 SELE TFF3 TFPI TIMP4 TNFRSF10C TNFRSF11B TNFRSF1A TREML2 TRRAP

Column: 41598_2019_51673_MOESM2_ESM.xlsx-Proteins_analyzed_in_OLINK-Unnamed_1
Caption: 368 proteins analyzed (10 of which were measured in duplicate panels, see Supplementary Table **S1**)  Supplementary Table S1
Genes (67): ADA ARTN AXIN1 BDNF CCL11 CCL13 CCL19 CCL2 CCL20 CCL23 CCL25 CCL28 CCL7 CCL8 CD244 CD274 CD40 CD5 CD6 CDCP1 CSF1 CST5 CXCL1 CXCL10 CXCL11 CXCL5 CXCL6 DNER FGF19 HGF IFNG IL10 IL10RA IL10RB IL12B IL13 IL17A IL17C IL18 IL2 IL20RA IL2RB IL4 IL5 IL6 IL7 KITLG LIF LIFR LTA MMP10 NGF NRTN NTF3 OSM SIRT2 SLAMF1 SULT1A1 TGFA TNF TNFRSF11B TNFRSF9 TNFSF10 TNFSF11 TNFSF12 TNFSF14 TSLP

Column: 41598_2019_51673_MOESM2_ESM.xlsx-Proteins_analyzed_in_OLINK-Unnamed_9; 41598_2019_Article_51673.nxml--Cardiovascular_III
Caption: 368 proteins analyzed (10 of which were measured in duplicate panels, see Supplementary Table **S1**)  Supplementary Table S1
Genes (91): ANG ANGPTL3 AOC3 APOM C1QTNF1 C2 CA1 CA3 CA4 CCL14 CCL18 CCL5 CD46 CD59 CDH1 CES1 CFHR5 CHL1 CNDP1 COL18A1 COMP CR2 CRTAC1 CST3 DEFA1 DPP4 EFEMP1 ENG F11 F7 FAP FCGR2A FCGR3B FCN2 FETUB GAS6 GNLY GP1BA ICAM1 ICAM3 IGFBP3 IGFBP6 IL7R ITGAM KIT LCN2 LILRB1 LILRB2 LILRB5 LTBP2 LYVE1 MBL2 MEGF9 MET MFAP5 NCAM1 NID1 NOTCH1 NRP1 OSMR PAM PCOLCE PLA2G7 PLTP PLXNB2 PRCP PROC PRSS2 PTPRS QPCT REG1A REG3A SAA4 SELL SERPINA5 SERPINA7 SOD1 SPARCL1 ST6GAL1 TCN2 TGFBI TGFBR3 THBS4 TIE1 TIMD4 TIMP1 TNC TNXB UMOD VASN VCAM1

Column: 41598_2019_51673_MOESM2_ESM.xlsx-Proteins_analyzed_in_OLINK-Unnamed_17; 41598_2019_Article_51673.nxml--Unnamed_6
Caption: 368 proteins analyzed (10 of which were measured in duplicate panels, see Supplementary Table **S1**)  Supplementary Table S1
Genes (70): ACE2 ADAMTS13 ADM AGRP AMBP ANGPT1 CA5A CCL17 CCL3 CD4 CD40LG CD84 CEACAM8 CTRC CTSL CXCL1 DCN DECR1 FABP2 GLO1 HAO1 HAVCR1 HMOX1 IDUA IKBKG IL16 IL17D IL18 IL1RN IL27 IL36R IL4R IL6 ITGB1BP2 KITLG LEP LPL MARCO MERTK MMP12 MMP7 NPPB PAPPA PARP1 PDCD1LG2 PRELP PRSS27 PRSS8 PTX3 REN SELPLG SERPINA12 SLAMF7 SOD2 SORT1 SPON2 SRC STK4 TEK TF TGM2 THBS2 THPO TNFRSF10A TNFRSF10B TNFRSF11A TNFRSF13B VEGFD VSIG2 XCL1

Column: 41598_2019_51673_MOESM2_ESM.xlsx-Proteins_analyzed_in_OLINK-Unnamed_25
Caption: 368 proteins analyzed (10 of which were measured in duplicate panels, see Supplementary Table **S1**)  Supplementary Table S1
Genes (73): ALCAM ANPEP AXL AZU1 CASP3 CCL15 CCL16 CCL2 CCL22 CCL24 CD163 CD93 CDH5 CHI3L1 CHIT1 CNTN1 COL1A1 CPA1 CPB1 CSTB CTSD CTSZ CXCL16 DLK1 EGFR EPHB4 FABP4 FAS GDF15 GRN HSPG2 ICAM2 IGFBP1 IGFBP7 IL17RA IL1R1 IL1R2 IL6R ITGB2 KLK6 LTBR MB MEPE MMP2 MMP3 MMP9 MPO PCSK9 PECAM1 PGLYRP1 PI3 PLAUR PON3 PRTN3 RARRES2 RETN SCGB3A2 SELE SELP SFTPD SPON1 SPP1 TFF3 TFPI TIMP4 TNFRSF10C TNFRSF11B TNFRSF14 TNFRSF1A TNFRSF1B TNFSF13B TREML2 TRRAP

Column: 41598_2019_Article_51673.nxml--Protein
Caption: For the correlation analysis, **3**  Correlations of protein concentrations in plasma versus serum in all subjectsProteinIGFBP-1Ep-CAMFABP4CHIT1TFF3SCGB3A2IGFBP-2CCL24PON3TRCCL22t-PACPA1DLK-1CPB1TNFRSF10CCHI3L1CCL15MMP-3TIMP4LDL receptorSELEST2IL-6RACTSZSHPS-1CTSDCCL16GDF-15Gal-4CD93CD163RARRES2IL2-RARETNBLM hydrol.MPOIL-17RATNF-R1ICAM-2TLT-2IL-18BPIL-1RT2PI3PAI-1COL1A1MEPETFPIOPGMBTR-APPLCvWFMMP-9CDH5PSP-DuPAGRNITGB2Gal-3AXLPGLYRP1CSTBPECAM-1TNF-R2U-PARTNFRSF14CNTN1Notch 3FASIGFBP-7TNFSF13BIL-1RT1AP-NSELPCXCL16MMP-2OPNPRTN3LTBRSPON1MCP-1ALCAMPCSK9JAM-ACASP-3PDGF-AKLK6AZU1EGFREPHB4NT-Pro-BNP
Genes (58): ADAMTS13 ADM AGRP AMBP CCL13 CCL18 CCL19 CCL2 CCL4 CCL7 CDCP1 CES1 CHI3L1 CHL1 CSF1 CSTB CTSD CTSZ CXCL10 CXCL11 ENG FABP4 FCN2 GLO1 HAO1 HGF HSPG2 IGFBP1 IKBKG IL10RB IL18 IL1RN IL6 KIT LEP LILRB2 LTBR MPO NCAM1 OSM PLAUR PON3 PRCP PRSS8 RARRES2 SCGB3A2 SELE SERPINE1 SPON2 TGM2 TNFRSF10A TNFRSF10B TNFRSF11A TNFRSF1A TNFRSF1B TNFSF10 TNFSF14 TRRAP

Column: 41598_2019_Article_51673.nxml--Inflammation
Genes (69): ADA ARTN AXIN1 BDNF CCL11 CCL13 CCL19 CCL2 CCL20 CCL23 CCL25 CCL28 CCL4 CCL7 CCL8 CD244 CD274 CD40 CD5 CD6 CDCP1 CSF1 CST5 CX3CL1 CXCL1 CXCL10 CXCL11 CXCL5 CXCL6 CXCL9 DNER FGF19 GDNF HGF IL10 IL10RA IL10RB IL12B IL13 IL17A IL17C IL18 IL2 IL20RA IL22RA1 IL2RB IL4 IL5 IL6 IL7 KITLG LIF LIFR LTA MMP10 NRTN OSM S100A12 SIRT2 SLAMF1 SULT1A1 TNF TNFRSF11B TNFRSF9 TNFSF10 TNFSF11 TNFSF12 TNFSF14 TSLP

Column: 41598_2019_Article_51673.nxml--Unnamed_9
Genes (75): ALCAM ANPEP AXL AZU1 CASP3 CCL15 CCL16 CCL2 CCL22 CCL24 CD163 CD93 CDH5 CHI3L1 CHIT1 CNTN1 COL1A1 CPA1 CPB1 CSTB CTSD CTSZ CXCL16 DLK1 EGFR EPHB4 FABP4 FAS GDF15 GRN HSPG2 ICAM2 IGFBP1 IGFBP7 IL17RA IL1R1 IL1R2 IL6R ITGB2 KLK6 LTBR MB MEPE MMP2 MMP3 MMP9 MPO PCSK9 PDGFA PECAM1 PGLYRP1 PI3 PLAUR PON3 PRTN3 RARRES2 RETN SCGB3A2 SELE SELP SERPINE1 SFTPD SPON1 SPP1 TFF3 TFPI TIMP4 TNFRSF10C TNFRSF11B TNFRSF14 TNFRSF1A TNFRSF1B TNFSF13B TREML2 TRRAP
